Paper: PMC10333419
Gene lists read by software from the paper's tables and supplementary files (Rummagene). Names were converted to human gene symbols, whatever the organism studied; row order is not kept.

Column: 10571_2022_1315_MOESM1_ESM.docx-0-ABCA1
Caption: Supplementary file1 (DOCX 960 kb)
Genes (39): ACTC1 ALOX5AP ATP7B BRCC3 CD59 COL1A1 DSG2 ERCC6 F7 FGB GAA GGCX GUCY1A1 IL1RN KCNE2 KRAS MAX MLH1 MT-CO2 MT-CYB MT-ND1 MTHFR MYL2 NKX2-5 NUP155 PDE4D PKP2 PRKCH RASGRP2 SCN1B SDHAF2 SLC25A11 SMO STX1A TGFB2 TLL1 TPM1 TSC2 XYLT1

Column: 10571_2022_1315_MOESM1_ESM.docx-0-ABCC6
Caption: Supplementary file1 (DOCX 960 kb)
Genes (39): ACTG1 ANGPTL6 B3GALT6 C1R CDK18 COL3A1 CPS1 DIAPH1 DSP ERCC8 F8A1 FGG GATA3 GLA GYS1 ISCU KCNH2 KRIT1 MBTPS2 MLXIPL MT-ND4 MUTYH MYL3 NOS3 OTC PDGFB PLG PRKG1 RB1 SCN2B SDHB SLC2A10 SNAP29 SUFU TGFB3 TMEM127 TPP2 TTR XYLT2

Column: 10571_2022_1315_MOESM1_ESM.docx-0-ABCG5
Caption: Supplementary file1 (DOCX 960 kb)
Genes (39): ACVRL1 APC B4GALT1 CACNA1A CFH COL4A2 CPT2 DLD DYRK1B ESCO2 F9 FH GATA4 GNAQ HBB ITM2B KCNJ2 LDLR MDH2 MMACHC MT-ND5 MYBPC3 MYLK NOTCH1 PCCA PGM1 PLOD1 PRNP RET SCN3B SDHC SMAD3 SON TANGO2 TGFBR1 TMEM43 TRAF7 USP18 YY1AP1

Column: 10571_2022_1315_MOESM1_ESM.docx-0-ABCG8
Caption: Supplementary file1 (DOCX 960 kb)
Genes (37): ADA2 APOA1 BAP1 CACNA1S CFI COL5A1 CRELD1 DLST EFEMP2 F10 FBLN5 FLNA GATA6 HCFC2 IVD KCNQ1 LIMK1 MECP2 MMUT MT-ND6 MYD88 NOTCH3 PCCB PHACTR1 PLOD3 PROC RFC2 SCN4B SDHD SMAD4 SPARC TBL2 TGFBR2 TNNI3 TREM2 VHL ZAP70

Column: 10571_2022_1315_MOESM1_ESM.docx-0-ACAD9
Caption: Supplementary file1 (DOCX 960 kb)
Genes (37): ADAMTS13 APOB BAZ1B CALR CITED2 COL5A2 CST3 DNMT3A ELN F13A1 FBN1 FLNC GCDH GP1BA JAG1 KIF1B LMNA MEN1 MPI MYH11 MYPN NDE1 NPPA PCNT PIGA PMM2 PROS1 RFT1 SCN5A SERPINC1 SMAD9 STAT1 TBX20 TGFBR3 TREX1 VPS52 ZMPSTE24

Column: 10571_2022_1315_MOESM1_ESM.docx-0-ACP5
Caption: Supplementary file1 (DOCX 960 kb)
Genes (35): ADIPOQ APP BMPR1A CBS CLIP2 COLGALT1 CTSA DPM1 ENPP1 F13B FCGR2C FN1 GDF2 GPR143 JAK2 KIF20A LOX MFAP5 MPL MYH6 NAGS NDUFA8 PCSK9 PIK3C2A PMS2 PTEN RNF213 SCNN1B SERPINE1 SMARCAL1 STAT2 TENT5A THBD TNNT2 VWF

Column: 10571_2022_1315_MOESM1_ESM.docx-0-ACTA2
Caption: Supplementary file1 (DOCX 960 kb)
Genes (36): AGXT ASS1 BRCA1 CCM2 COQ8A CUL3 DPM3 EPAS1 F2 FERMT3 FOXC1 GFI1B GTF2I HSD11B2 JAM3 KLHL3 LYL1 MFN2 MSH2 MYH7 NBEAL2 NF1 NR3C1 PDCD10 PIK3CA PNP PTPN11 SAG SCNN1G SH2B3 SMARCB1 STIM1 TERT THPO TNXB WFS1

Column: 10571_2022_1315_MOESM1_ESM.docx-0-ACTB
Caption: Supplementary file1 (DOCX 960 kb)
Genes (37): AKT1 ATP7A BRCA2 CD46 COG6 CYP11B1 DSC2 EPOR F5 FGA FOXE3 GTF2IRD1 HTRA1 KCNA5 KNG1 MAT2A MGAT2 MSH6 MT-CO1 MYH9 NCF1 NF2 NR3C2 PDE3A PKD1 PRKAG2 RASA1 SAMHD1 SDHA SLC19A2 SMARCE1 STK11 TET2 THSD1 TP53 TSC1 WT1
